Source: Rummagene, which extracts columns of genes from supplementary tables. Genes are given as human symbols even where the study used another organism, and not in the table's order.

Genes (5): IL10, IL13, IL17A, IL1B, IL6
Column: goad068.nxml--Cytokine
Caption: regarding the effect of IL-22Fc fusion protein (Efmarodocokin alfa, UTTR1147A) in IBD patients (NCT02749630). **Table 2**  The summary of IBD clinical trials targeting the selected cytokinesIL-1IL-6IL-10IL-13IL-17IL-23TNF-αIFN-γ

Paper: PMC10697736
